Paper: PMC7791999
Gene lists read by software from the paper's tables and supplementary files (Rummagene). Names were converted to human gene symbols, whatever the organism studied; row order is not kept.

Column: 12864_2020_7334_MOESM3_ESM.txt--gene; 12864_2020_7334_MOESM3_ESM.txt--ENSG
Caption: scReQTLs, 7 were identified in more than one cell type or sample (Supplementary Table **2**)  Additional file 3
Genes (7): SSX2IP AKR1C2 TACC3 KIF20A AKR1C1 BDKRB2 FCGRT

Column: 12864_2020_7334_MOESM3_ESM.txt--gene_snp
Caption: scReQTLs, 7 were identified in more than one cell type or sample (Supplementary Table **2**)  Additional file 3
Genes (6): RNF181 CKS2 CENPF FBLN2 AKR1C1 RHOBTB3

Column: 12864_2020_7334_MOESM4_ESM.txt--gene_name; 12864_2020_7334_MOESM4_ESM.txt--gene; 12864_2020_7334_MOESM4_ESM.txt--ENSG
Caption: To estimate the overlap between scReQTL and known eQTLs, we used the data from 5**3**  Additional file 4
Genes (5): TNNT3 HLA-B AKR1C1 NGF AKR1C2

Column: 12864_2020_7334_MOESM5_ESM.txt--gene
Caption: interactions from the STRING database [36] and intersected these with the scReQTLs. From the 123**4**  Additional file 5
Genes (166): CIT CCNF COMP KNSTRN CENPE APOE CENPA TRIM59 HNRNPDL MMP14 H2BC15 ARHGAP11A S100A11 DLGAP5 GLRX LBR HMMR DAB2 RASD1 MXD3 KIF20A UBE2T SFN PHLDA1 CEP55 CYP1B1 CEBPD ZNF662 F3 TACC3 CD63 CDCA4 KIF11 BUB1B ITGA1 DKK3 CCNA2 CYBA AKR1C2 PLK4 EMC9 VRK1 ASPM PDIA3 CKAP2L RGS3 PRDX4 PLK1 IFIT3 FGF2 SNAI1 KIF14 MFAP5 STAT1 ZIC1 BUB1 MAD2L1 SOCS1 REEP4 RGS4 CDKN1A FBLN1 IFIT1 CNN1 NLGN1 HSPB1 BST2 TWIST2 OPCML DUSP6 LXN SRGN ADCY4 KIF23 ITGB3BP LGR4 NPR3 KCND2 TIMP1 EBP EPOR DCN SUSD2 ANKH WDHD1 CCND2 HMGB3 CTNNB1 TNC ASF1B TOP2A IFIT2 CDCA3 MIS18A SACK1D DUSP5 GAL NEDD9 ENO1 SULT1A1 ARL4C PBK TIMP2 TGFB3 TK1 MAP4K4 GTSE1 FH PAK4 FSTL1 PRR15 SOD3 CXCL12 EGR1 TPM1 CCNB2 RRM2 H2AX SGK1 HSPA2 DBF4 RACGAP1 MYC CSTA POC1A SOX4 ANPEP CDC20 AURKA INSR MYOCD HJURP CLIC1 LUM ZFP36L2 GADD45G PLAU IFI27 RTKN2 PSMB1 SLC25A4 KIF2C GPATCH4 SPC25 BLVRB CDCA2 FMOD TUBA1A NFIB PIF1 TPM2 KPNA2 PRC1 ISLR CALR HMGN1 SERPINF1 CCNB1 ITGA3 TUBB ADA CDK1 GPAT2 CDC25C OSR2 GSTO1

Column: 12864_2020_7334_MOESM5_ESM.txt--gene_snp
Caption: interactions from the STRING database [36] and intersected these with the scReQTLs. From the 123**4**  Additional file 5
Genes (83): CKS2 EMP1 TCEA1 DEK PKIG CD44 RRM1 MGST1 NAA38 SLIT3 DDR2 PHLDA3 ANTXR2 COL6A2 FTL PLK1 ATP1B3 CENPF VAMP5 RPL13 SMYD3 RHOBTB3 KRT7 NUCLEOLIN SERPINB2 SRSF3 TAX1BP3 SEMA7A CYP1B1 MFAP5 CFD SERPINE1 FDFT1 NIBAN2 FBLN2 TAPBP CTTN RAB2A PRRX1 CTSZ YWHAE MMP2 HLA-A ARCN1 TNS1 ACAN HMGB2 MRPL32 UBE2L6 CYBA CDC25B B2M SDC4 DDAH2 SFRP2 CEMIP SPARC DAD1 DDX17 IGFBP5 GGH CAV2 F3 IFITM2 HLA-B PPM1G NOTCH3 GDF15 ARL3 SSR3 H4C3 CYBRD1 AGPAT2 HSPB7 CMC2 AKR1C1 S100A4 AURKA MYH9 HIF1A EIF3I LAMC1 SFRP4

Column: 12864_2020_7334_MOESM2_ESM.xlsx-S_Table1_N578_all_tiss_scReQTLs-gene
Caption: for scReQTL analysis in the three donors (by cell type) is shown in Table **1**  Additional file 2
Genes (813): RNF152 ASNS WNT2 PLAU TRIM59 ABHD5 NDC1 SKP2 BAZ1A KRT8 ANXA1 SEMA3C ANKRD1 ITGA6 FEN1 COMP CTNNB1 NME1 SEZ6L2 RNPS1 LTBP4 GDF15 RHOJ RPL11 MYEF2 THBS2 ENPP1 DSN1 HS6ST1 TNFRSF21 GTSE1 PGRMC2 NEIL3 SRPX CPM UCHL1 ATF3 RGCC NEDD9 CAPG EBP MMP1 NTN4 MEF2C KCNJ15 CDCA8 HSPB1 RABGAP1 TNNT3 CCDC85B CST3 PMEPA1 NLGN1 MYC USP53 CENPW COL5A3 FBN1 VWA8 TMTC1 LIPA KCNC4 SDC2 IFI6 FBLN1 PRUNE2 GMPPB OLFML2B CSRNP1 MRAS FRMD6 H1-2 MYOCD SASS6 OSR2 IL7R PKIA BUB1B FGF9 AJAP1 RAB3B TGFB3 CKAP2 HIF1A SYT14 PAMR1 RACGAP1 TRAF5 COXFA4L2 MXD3 KIF23 HHIP STC1 NSUN4 GEM TUFT1 LYSMD1 FDPS ETV1 FEZ2 DDAH1 IRX2 POLD4 CD9 ATP8B1 MYLIP SYTL2 PAPPA CRYAB PLXDC2 EMC9 TFRC CXCL6 INHBA PNN DNAJC18 ANPEP LIMS2 IFI27 CIT AQP1 HSPA1A NUSAP1 SLBP REV3L DDIT3 CTSL JAG1 ARL6IP1 RPL27A CCL26 LOX SYNE2 AHNAK2 GNG11 MET KRTAP1-1 SPRY4 TMT1A PCOLCE RGS2 HNRNPDL NMB MCM2 HJURP FKBP3 HOXB5 AKR1C1 NR4A3 CDCA3 SRGN DES PLCB1 TIMP2 KCTD20 FAM162B BDKRB1 GDNF KIF2C RELN RGS3 NPTX1 TROAP ZFHX4 SFN NOVA1 VRK1 HMOX1 LXN CDC42EP5 DLGAP5 CFD ANGPTL2 MBP MIS18A CDCA5 AURKA NOP16 OLFML2A EFEMP1 ASPM DDB2 ADRA2C COL15A1 DNAJA1 TMEM47 MVD CACYBP TOB1 LIN7A POC1A CPT1C SLC1A3 F3 RAB27B CD59 FGF14 GAL3ST4 ASS1 SUSD3 DAB2 ARHGDIB IFIT3 MDH2 ICA1L HMCN1 H1-5 DDX18 PAPSS2 CDC25C MMP14 CDCA2 GPRC5C UPP1 MMP2 DNASE1L3 TNS3 STOM DKK3 FCER1G RRM2 ADA MTCL2 PDIA3 PDE4C QSOX1 MEGF6 UBE2C GOLIM4 RPL13A SERTAD1 RGS4 PENK PAWR UBE2T SOD3 PPP1R14C SUSD2 LMCD1 ITGA11 DCN ERCC6 APOC1 TUBB2A ARL4A KLF4 FAT3 ELL2 PKM SCG5 CSRP2 NOA1 SNAI1 FSTL3 CALB2 POLE3 STEAP2 TEK HAND2 SERPINB7 CEBPD MAFB BEX4 LMNB1 C3orf70 IRAG1 PMP22 SERINC1 POLR2L CXCL1 SNAPC1 PLIN2 REEP4 TFDP1 CDCA4 IFIT1 FANCI TYMS EBF3 PRC1 SAPCD2 CREB5 CD151 H1-10 GAS2L3 KNSTRN POLR1F ZFAND5 SVEP1 ADCY4 CDA ARSB SLC3A2 SUGCT S1PR1 CD63 PTGDS KCNJ2 SOX18 KIF11 RHOBTB3 HSPE1 GPATCH4 PDE1C HOXB3 SERPINB6 RARRES2 RBPJ PIGN TCF19 MCM10 TCEA3 LRRC32 ZWINT RAN CDK1 H2AX SPAG5 ANKRD33B GALNT1 SNRPA1 CCNB1 KCNG1 CXCL5 CSRP1 TRIM22 ZIC1 SERTAD2 BATF3 TNFAIP6 BTG2 BUB1 PHLDA1 FXYD5 SBSN ZP3 KRT34 ZFP36L2 NET1 FBXO5 DCTPP1 ADORA1 CTHRC1 EPAS1 GGT5 CALR STC2 ARHGAP11A PGP TFPT PXDN OLFM2 HSBP1L1 GAN NQO1 IFIT2 SRSF7 CXCL12 SPC25 HAS2 DUSP6 CXCL3 ANXA2 PXDC1 ISG15 EPOR SFRP4 HYLS1 HMGB3 H1-1 XRCC2 AP1S2 DBP NUF2 ARRDC4 APOE BCL11A TBX3 CDT1 SNRPB NR1D1 EN1 RASD2 MYO1D AKR1C2 NEK2 GPNMB HES4 CSTA FIBCD1 CCNL1 FBLN5 ABI3BP SPON2 COLEC12 ARL4C LACC1 SDC1 GPX3 CCNA2 BRIX1 SCARA5 CH25H NPW FCGRT TK1 KRT7 STARD4 FMOD FH PTER BBC3 RASD1 MYBL2 LIG1 RRP12 RHOB CENPE HSP90AA1 LDHA MEST DNAJC14 ENC1 PYROXD1 RDH10 ZNF213 TNC FADS3 PLK1 PDGFA SCRG1 PRG4 GFRA1 CHAF1B BLMH ITGB3BP DBF4 PIF1 TOP2A NKX3-1 LPXN MMP3 SEL1L3 CLSPN HNRNPH3 PBK HLA-B CLEC2B FBXO32 LSP1 CCL2 GSN H2BC15 SMIM3 GRIN2A FAM167A KRT10 STAT1 H4C3 BST2 SEMA7A TFPI2 SSTR1 CENPA TMEM158 AP2M1 MAP4K4 EIF3E PSRC1 ADAMTS5 STXBP2 HIC1 PFDN5 PSMB6 QPRT MROH8 FZR1 ETS2 KRTAP1-5 APCDD1L KCND3 CRABP2 HSPD1 CCDC14 EYA2 NFIB TPD52L1 GLS PPP1R14B TACC3 B4GALT1 H2AZ1 CBX5 FSTL1 DOK1 SESN3 SLC20A1 CPEB1 NCKAP5 SLC17A9 CCND2 LIF SLCO2A1 GAS7 IQGAP3 HSPH1 ST3GAL5 RIMS1 PTPRB SLC38A5 DPP4 GABBR2 FLNA PRR15 GPAT2 KLF13 HTRA1 KIAA1217 CCNF WEE1 NGF SULT1A1 CCDC150 KCTD12 SMC1A RND3 SLC25A4 RDH5 ITM2C WNT5B KPNA2 KIF14 TUBB DACT1 IFT80 CCNE2 COL4A1 TRIML2 FIGNL1 BDNF CNN1 PDLIM4 SCARA3 ZNF662 CDKN2D BLVRB MZT1 KIF20B INSR PLA2G5 PLK4 CLIC3 WDHD1 EGR1 TMPO CKAP2L ARPC3 TUBA1A KDM4B SBSPON SACK1D TAF9 ACOX1 SDC4 EFNA5 MAFF NREP STMN3 ABCC3 S100A6 CLDN6 CDC20 BST1 ITGA3 OPCML ACTA2 SPTBN1 DDIT4L NTM VAMP8 ANKH DPYSL2 KRT14 GALNT12 PSAP LY96 TM4SF1 BDKRB2 FZD8 HOXC8 TPM1 APOLD1 ORC6 ANTXR1 FCRLA KCND2 TRIB3 SOCS1 CD81 MYO10 CCT2 MAD1L1 PPME1 FGF2 CCNB2 VEPH1 SLC12A8 NR4A2 KIF26B MYL9 PDLIM3 HMGCS1 PHLDB1 EIF2S3 KCNK6 DSP ALDH2 ARHGAP22 HMGB2 SNCG PTGIS ETFB SGCA ARHGAP11B PLOD2 SFRP2 MGST1 ZMAT3 PLCB4 MEDAG LFNG COBLL1 PITX2 TMEM59 ASF1B INSIG1 ISLR PRELP CYBA CLEC14A LTBP2 SERTAD4 CYC1 RPS27 FBN2 IL12A CHI3L1 SOCS2 HSD17B1 SERF2 GADD45G PIK3IP1 CCDC15 CNTN1 S100A11 LOXL4 FLRT3 CDKN1A NMNAT2 LAMC2 CNKSR2 PRSS3 EDIL3 GAL TIPE3 MELK TNNT1 LAMA5 HSP90B1 SH2D4A CLIC1 ADAM19 CLDN11 ANGPTL4 BASP1 KIF20A NETO2 SERPING1 ABCA1 SERPINF1 DHRS3 E2F7 MCM5 MFAP5 LGALS3 PSG1 GATA2 PHIP APLN IL32 LRR1 PDPN TNFAIP2 BMPR1B TCOF1 RAMP1 CYGB MDM2 RAD51AP1 STMN2 RNF212 RAB31 IGFBP6 TBX2 GYPC PTPRS DUSP5 RFWD3 NFKBIZ FRAS1 ARSI PDLIM5 ENO1 TPM2 GALNT6 ABCC9 ALDOA SGK1 HMMR PPP1R14A SPARC CDCA7 THSD4 ITGB8 FAM111B LSM5 TALDO1 PSMA7 EPHB1 DGKI PORCN FTL NTRK3 PCOLCE2 RTKN2 HSPA1B KLHDC8B WNT5A LBH FLNC PAK4 PTPRF TENM2 TGM2 FDXR POU2F2 EGFL7 SRSF2 CRADD OGFRL1 SMTN MYL12B TIMP1 CEP55 TNFRSF12A IL33 GLRX H2AC6 ZC3H12A SHOX GSTP1 TPI1 ITGA1 ITGA2 EIF4A2 ACTN1 LUM C11orf96 SOX4 HSPA2 SLC6A8 MYL12A DTL MAD2L1 SERPINE2 ANKRD10 FOXC2 NPR3 PALM PHGDH SSX2IP GINS2 HMGN1 FGF18 KIF18B PSMB1 EBF1 PI16 PRPS1 MKI67 LGR4 TSPO BHLHE40 RCAN2 PRDX4 NEFM PSG4 NIPA1 LBR KCNQ5 IL20RB TWIST2 CSE1L CYP1B1 UBE2S HBEGF PRNP TFAM GSTO1 LMOD1 DNAJB4 GFPT2 CCDC152

Column: 12864_2020_7334_MOESM2_ESM.xlsx-S_Table1_N578_all_tiss_scReQTLs-gene_snp
Caption: for scReQTL analysis in the three donors (by cell type) is shown in Table **1**  Additional file 2
Genes (295): CYP1B1 PLK1 TMEM147 EFHD2 CBX6 PDXDC1 PSAP PTP4A2 IFITM2 ACKR3 SRSF3 VAMP5 TNS1 CREB3L1 SNX17 COPZ2 SPC24 EMP1 PDAP1 CARS2 ATF4 H4C3 PPT1 GYG1 TAF13 POLR2E FDFT1 AP2M1 PRKCSH ZNF281 MRPL37 GGH RPL13 DDR2 CLMP TOMM34 CALD1 SYN3 KDELR1 TIMM13 DHRS7 FGF7 PSME4 PRDX5 NT5E NREP TADA3 ELL2 NOTCH3 AKAP19 MPC2 CXXC5 LUM CFAP97 PDCD5 CENPF EXT1 UBXN6 SMARCA4 TPD52L2 UBE2L6 CDC25B CD44 HMGB2 SLIT3 IGFBP5 NRG1 FBLN2 DSEL PRELID1 SMIM30 SF3B5 PI16 AGTRAP SPDYA GSTM5 RPS12 LAMC1 IMP4 TWIST2 ARL6IP5 YWHAE CMC2 MRPL32 MKI67 ATP1B3 TRIM39-RPP21 INAFM1 GREM2 VCL PRRX1 CAV2 BRF1 NUBP2 TFPI2 LIMS1 CKS2 CAST ARL3 ATP5F1D F3 HIF1A OLFML3 CD276 COL6A3 CBLB STARD7 HYPK MRPL43 COTL1 TCEA1 PKN1 AKAP12 GDF15 CD36 PPP1R15A TRAPPC5 PEPD HAS2 PRRC2A MRPS33 PAPSS2 ACTR3 NAA38 MGST1 NUCLEOLIN COPS8 SFRP4 SSR3 KRT7 ELOF1 SRP14 PEBP1 UQCC3 CFD SULF1 MICAL2 MRPL18 SELENOF SRP72 MYEOV GAL SSU72 KANK2 S100A4 SPTAN1 PHLDA3 MTDH MGST3 SMIM10L1 SLIRP CCDC167 COL6A2 SLC39A3 DEK DAD1 SARNP DNAJC15 PKIG TNNT3 RRM1 MYOF POLR1H ARHGAP22 GRHPR NUDT5 NT5C MRPL14 HLA-B DDX49 POLR2L CYBRD1 RAB2A FSTL3 CTTN CTSC FTL PFKP AHNAK2 IER3IP1 UBXN4 TOMM7 AGPAT2 CYBA UNC5B TAX1BP3 ACAN EMILIN2 TMEM106C SCARA3 BCAT1 HSP90B1 NIBAN2 MRPS26 FXYD3 MBOAT2 NDUFS8 C1QBP PHF19 AURKA ANTXR2 CAPG DDAH2 RPN1 PAM SARAF CTDNEP1 MYL9 EIF3I TPRKB CTSZ PTTG1IP PSMD14 ADISSP JDP2 STK17A TMEM79 PRKAR1A FBXO32 PFDN1 ANXA2 DDX17 CEMIP MLST8 RHOBTB3 CLTB H1-2 NDUFA7 SDC4 KLF16 PPM1G CHCHD5 SPATS2L HLA-A LYPD1 PLPP3 POLR1D METRNL COX7A2L MRPL57 COL4A2 MYH9 SNX6 SEMA7A SERPINB2 SERPINE1 RPL26L1 B2M PGF PRRX2 GTF2A2 SIRT2 SMYD3 TAPBP CCM2 PSMD13 MMP2 SH3GL1 SFRP2 TSPAN5 PDLIM1 LSM6 AK1 HSPB7 FHL2 NUMA1 SPARC HOXD3 ALCAM RNF181 BCAR1 PTPRS DSTN KLF6 MFAP5 ATP6V1E1 ATP5F1C NDUFA8 GPATCH4 GFUS SNX27 MRPL12 METRN CBR3 FLYWCH2 GEM DDOST ACLY ARCN1 ATOH8 UGDH AKR1C1 FAM177A1 PSMB6 FAM20C

Column: 12864_2020_7334_MOESM2_ESM.xlsx-S_Table1_N578_all_tiss_scReQTLs-ENSG
Caption: for scReQTL analysis in the three donors (by cell type) is shown in Table **1**  Additional file 2
Genes (798): FGF18 MYL12B TRIM59 MROH8 LBH NFIB CNN1 GAN ANXA1 BDNF FH PRC1 CCNA2 HSPB1 HLA-B SDC1 COL5A3 MYL12A TFPI2 CCDC150 SACK1D ANKRD33B ENC1 HMGN1 HMOX1 GDNF CCNB1 TMTC1 DUSP6 SLC3A2 ARRDC4 SLCO2A1 MYEF2 KLHDC8B HTRA1 CEBPD TOB1 GAS7 HSPH1 TNNT1 MCM5 BUB1 HHIP USP53 DDAH1 CDCA4 ASNS PKM CDC25C SCRG1 MEST PRSS3 GABBR2 NEFM FRAS1 GOLIM4 RRP12 SRSF7 ARL4A LRRC32 TALDO1 SOCS2 EPAS1 TBX3 H1-1 SBSPON NR4A2 S100A6 TMPO CALB2 PDE1C UBE2S GRIN2A TPM2 VAMP8 SDC2 DNAJB4 NKX3-1 LIMS2 ANXA2 STOM BTG2 MEDAG NREP SMTN ETS2 ADA LYSMD1 TYMS KCND2 CENPE PTPRB PAPPA MDH2 TMT1A ZWINT KRT34 ZFAND5 PXDN PLXDC2 RAB3B DBF4 GPAT2 INHBA PTER RGCC IFIT1 BUB1B DCTPP1 EYA2 KIF18B CALR LIG1 ARSB SUSD2 GDF15 DPYSL2 PHGDH MYO10 ANKH PCOLCE AKR1C2 CH25H RNF212 TPI1 SDC4 COL4A1 POLD4 GFPT2 GALNT12 SLC25A4 CPM IL12A SERTAD2 PRNP DNASE1L3 PAWR GLS CXCL6 GAL GALNT6 WEE1 PLOD2 NTM POLR1F NQO1 NPTX1 TFDP1 SPTBN1 SLC20A1 PSG4 HJURP CDCA7 IRX2 RHOB TSPO ADAM19 SSX2IP FCGRT SERPINE2 FLNA MMP2 FLNC PDLIM4 AQP1 OSR2 TENM2 EPOR SLC6A8 PPP1R14B FAT3 MYL9 CNKSR2 ZP3 OLFML2B PAK4 RARRES2 HAS2 DCN IFI6 PLIN2 GPX3 LGALS3 PDGFA ACOX1 HSPE1 ICA1L QPRT RCAN2 NMB RGS2 OGFRL1 SULT1A1 GSTO1 GAS2L3 FAM162B MTCL2 APLN FCRLA CYGB KCNK6 DDIT4L GAL3ST4 TMEM158 HBEGF RDH5 DSN1 SVEP1 SNAPC1 CLIC3 TMEM47 GADD45G STARD4 GALNT1 ZMAT3 EIF4A2 NME1 EFNA5 HSPA2 FSTL3 EFEMP1 FBXO32 PRG4 NLGN1 ASS1 FEN1 MFAP5 PGP PLA2G5 SPON2 CXCL5 ASPM RASD2 DNAJC14 EIF3E FZR1 CDC20 THSD4 COL15A1 SYT14 LY96 KDM4B APCDD1L ETFB CD63 LSP1 FKBP3 RAB31 CYP1B1 REV3L NUSAP1 SERTAD1 WNT5A MBP ABCC3 BLVRB SOX4 LDHA UPP1 RPL11 CD81 GMPPB MIS18A FBLN1 NUF2 APOLD1 CHAF1B RAD51AP1 BAZ1A RPS27 CTSL POLE3 FAM167A RIMS1 PLCB1 NDC1 SESN3 TIMP1 BEX4 PAPSS2 SUGCT LOX PLK4 CENPA RGS3 PBK OLFM2 MEF2C ALDH2 FBXO5 NEIL3 H4C3 LTBP2 SNRPB SYTL2 SCARA5 CKAP2L CCDC152 EGFL7 STMN3 GPNMB LXN TWIST2 HMGCS1 IL32 ANKRD10 FGF14 SGK1 PKIA ARL6IP1 CCDC15 ITGA2 ENO1 AP2M1 ZIC1 VEPH1 SSTR1 GSN LAMC2 WNT5B MDM2 SASS6 THBS2 AHNAK2 PLCB4 PCOLCE2 CDC42EP5 MYLIP VWA8 BCL11A DKK3 ITGA3 HOXC8 HSPD1 KRT7 STC2 CSE1L DBP S100A11 CDCA2 ANKRD1 SEZ6L2 LRR1 PDIA3 TK1 ISLR TMEM59 ERCC6 FTL F3 LTBP4 NETO2 MMP14 KIF2C CIT HIC1 FBN2 BST2 ORC6 RASD1 CDCA5 BATF3 AJAP1 DLGAP5 CAPG PHIP RND3 CTNNB1 MKI67 BDKRB2 RGS4 COMP PENK TCEA3 HMMR ADORA1 STMN2 SLC1A3 DDB2 LPXN REEP4 GGT5 SMC1A PRPS1 ARHGAP22 SNCG SFRP4 DPP4 RABGAP1 IGFBP6 FANCI NOA1 TUBB2A HMCN1 TNC SRSF2 H1-10 E2F7 EPHB1 IRAG1 PTGIS SLC12A8 TFAM SOD3 ALDOA SRPX TEK UBE2C CCND2 MZT1 EDIL3 PDPN CDK1 PTGDS FXYD5 ITGA1 NPW CKAP2 TGM2 PIGN FOXC2 SOX18 PTPRS MET RTKN2 GNG11 KRT14 CYC1 CEP55 TBX2 TACC3 SGCA EBF1 KCNG1 ABHD5 CXCL12 DDX18 ZFP36L2 ITGA11 PRR15 IQGAP3 QSOX1 FDPS ENPP1 CCNF MCM10 ANGPTL4 GLRX SLC38A5 PDLIM5 BLMH ACTN1 CD151 GSTP1 TRIM22 CCNE2 CLSPN PRUNE2 TUBA1A OPCML PFDN5 PALM PSMA7 KCNJ15 ARL4C MMP3 KLF13 SMIM3 XRCC2 DACT1 MAD1L1 CACYBP TNFRSF12A SEPTIN11 SBSN AP1S2 LOXL4 RHOBTB3 RNPS1 RELN APOE PPP1R14A ADCY4 PGRMC2 BHLHE40 CD59 SCARA3 ASF1B PSG1 HMGB2 DAB2 GATA2 PDLIM3 SERINC1 COBLL1 NTRK3 WDHD1 FLRT3 GYPC NGF ABI3BP LBR GPATCH4 TNFAIP2 DDIT3 PXDC1 MYO1D PSMB6 CBX5 LACC1 KNSTRN GINS2 CCT2 SERF2 MXD3 CSRP2 ABCA1 CXCL1 CLDN11 NTN4 CENPW PSAP SOCS1 FSTL1 RPL27A SH2D4A HOXB3 FDXR H2AX CRABP2 DSP ABCC9 STC1 CRADD PMP22 SPARC ITM2C IL33 FBLN5 MRAS SEMA7A PYROXD1 ITGB8 EN1 KIF23 PTPRF CCDC85B ANTXR1 KRTAP1-5 ADRA2C LGR4 HSP90B1 CDKN1A CCL2 DNAJA1 BRIX1 INSIG1 FCER1G ZNF662 ATF3 INSR H1-2 FIBCD1 SLC17A9 STXBP2 KIF14 EIF2S3 NET1 UBE2T LMCD1 SAPCD2 CDCA8 RAB27B GEM PPP1R14C AURKA SPRY4 AKR1C1 DNAJC18 FGF2 CSRNP1 KRTAP1-1 RDH10 TIMP2 ARSI HSBP1L1 CSTA LIPA CCL26 NOP16 S1PR1 MCM2 HSP90AA1 SNRPA1 CCNL1 KIAA1217 SRGN ANGPTL2 PSRC1 CDKN2D NR1D1 H1-5 SKP2 FRMD6 TROAP LMNB1 MAD2L1 IFIT3 NEK2 TIPE3 ZFHX4 DTL PRDX4 NOVA1 POLR2L ATP8B1 HAND2 DOK1 TOP2A ITGA6 TM4SF1 HSD17B1 SEMA3C ITGB3BP CCDC14 MAFF ARPC3 CLEC2B SFN STAT1 KIF20A TCF19 TUFT1 TFRC IL7R TRAF5 MELK CTHRC1 RACGAP1 RFWD3 JAG1 SERPINB6 WNT2 HIF1A TPM1 NFKBIZ PMEPA1 FAM111B DGKI COLEC12 RHOJ LSM5 SERPINB7 CLEC14A C11orf96 SHOX CNTN1 LFNG PI16 CREB5 MAFB BASP1 TRIB3 PIK3IP1 ETV1 IFT80 KRT8 SPAG5 FBN1 MGST1 MEGF6 PAMR1 OLFML2A RPL13A H2BC15 CDT1 PLAU RBPJ NSUN4 FADS3 COXFA4L2 SERPING1 CSRP1 DUSP5 FGF9 LUM KCND3 PLK1 MAP4K4 HNRNPDL KIF11 KIF20B PORCN NIPA1 NMNAT2 CXCL3 STEAP2 HOXB5 LAMA5 IL20RB NCKAP5 ADAMTS5 TGFB3 KCTD20 HYLS1 LIN7A CHI3L1 EGR1 TNFAIP6 ELL2 SLBP DHRS3 RAMP1 BMPR1B CLDN6 DES MYBL2 PDE4C IFIT2 MYOCD NR4A3 NEDD9 UCHL1 ISG15 GFRA1 SFRP2 ZC3H12A TPD52L1 H2AZ1 APOC1 KCTD12 ST3GAL5 KRT10 LIF CRYAB CPT1C PHLDB1 LMOD1 VRK1 PHLDA1 FEZ2 C3orf70 ZNF213 HNRNPH3 BDKRB1 ACTA2 ANPEP KIF26B CDCA3 BBC3 PNN POC1A CD9 NPR3 CDA SUSD3 KCNC4 KPNA2 HES4 POU2F2 RRM2 CCNB2 TNNT3 EMC9 ARHGDIB HS6ST1 KCNJ2 RAN TNS3 TNFRSF21 FIGNL1 MMP1 H2AC6 CST3 B4GALT1 FZD8 GTSE1 PIF1 SEL1L3 BST1 SNAI1 FMOD TRIML2 MYC TCOF1 EBF3 MVD SYNE2 EBP RNF152 PITX2 CYBA KCNQ5 PRELP PPME1 GPRC5C KLF4 HMGB3

Column: 12864_2020_7334_MOESM6_ESM.txt--gene
Caption: were present in GWAS; these 18 SNVs participated in 84 scReQTL correlations (Supplementary Table **5**)  Additional file 6
Genes (81): GAS2L3 SPC25 ALDOA TPD52L1 COBLL1 PTPRF ELL2 SLC25A4 TM4SF1 TFAM EIF3E PRC1 LSM5 RABGAP1 OLFM2 CCDC85B SGCA KCNQ5 HMGN1 PAWR KRT7 CLDN11 KCND3 NQO1 NREP PSG4 KCNJ2 PSRC1 PDLIM5 COL5A3 SDC2 NCKAP5 ARHGAP11A OSR2 ACTA2 AKR1C2 MAFB PGRMC2 PDPN ARHGDIB TIMP1 CXCL5 TPM1 EIF2S3 ABCC9 COL4A1 TFDP1 IFIT2 C3orf70 SMIM3 MYOCD STC1 DSN1 ADRA2C TMPO MET ITGA1 PIK3IP1 CDCA2 PPP1R14B IFIT1 MDH2 CHI3L1 DDAH1 LDHA CNN1 SCARA3 MYL9 BLMH COXFA4L2 ASNS H2AX RNF152 STMN2 LGR4 CXCL1 SYTL2 IFIT3 CSRP2 ETV1 TPM2

Column: 12864_2020_7334_MOESM6_ESM.txt--gene_snp
Caption: were present in GWAS; these 18 SNVs participated in 84 scReQTL correlations (Supplementary Table **5**)  Additional file 6
Genes (16): POLR1D NUDT5 PRRC2A KLF6 PDXDC1 COPZ2 MLST8 HLA-B COL6A3 TRIM39-RPP21 GDF15 SPC24 ARL6IP5 H4C3 SERPINE1 IFITM2

Column: 12864_2020_7334_MOESM6_ESM.txt--ENSG
Caption: were present in GWAS; these 18 SNVs participated in 84 scReQTL correlations (Supplementary Table **5**)  Additional file 6
Genes (79): NREP KRT7 STMN2 OLFM2 IFIT2 EIF3E TFAM TIMP1 COL4A1 SGCA TPM1 MYOCD ABCC9 COXFA4L2 TFDP1 C3orf70 PTPRF MAFB OSR2 NCKAP5 ACTA2 CNN1 SYTL2 SLC25A4 LDHA RNF152 PRC1 ELL2 DDAH1 MET LSM5 H2AX TPD52L1 CCDC85B HMGN1 PPP1R14B TMPO DSN1 KCNJ2 EIF2S3 IFIT1 RABGAP1 ITGA1 ADRA2C CHI3L1 PSG4 LGR4 KCND3 PAWR ALDOA GAS2L3 TPM2 IFIT3 COL5A3 SMIM3 BLMH SCARA3 PIK3IP1 MYL9 PGRMC2 CDCA2 KCNQ5 NQO1 PDPN ETV1 STC1 SDC2 TM4SF1 ASNS CSRP2 MDH2 COBLL1 PSRC1 CLDN11 CXCL5 PDLIM5 ARHGDIB CXCL1 AKR1C2

Column: 12864_2020_7334_MOESM6_ESM.txt--MAPPED_GENE
Caption: were present in GWAS; these 18 SNVs participated in 84 scReQTL correlations (Supplementary Table **5**)  Additional file 6
Genes (10): KLF6 COL6A3 COPZ2 IFITM2 H4C3 SERPINE1 SPC24 GDF15 POLR1D MLST8

Column: 12864_2020_7334_MOESM7_ESM.txt--Gene_refGene
Caption: subcutaneous tissue respectively, and significantly higher than the overlap with common SNVs from DbSNPv.154, (0.**6**)  Additional file 7
Genes (298): TSPAN5 FAM20C PSAP SNX27 AKR1C1 PRKCSH CENPF PPM1G MLST8 KDELR1 EIF3I AGPAT2 MRPL14 SSU72 ANXA2 MKI67 PTPRS POLR2L AK1 MRPL12 CAV2 ATP5F1C EMILIN2 UNC5B MRPS26 SMARCA4 CLMP SRP72 DDOST CEMIP CXXC5 CLTB SARAF SMIM10L1 TRAPPC5 MMP2 DDR2 METRN SCARA3 PDAP1 SLIRP AURKA PFDN1 PTTG1IP CAPG COPS8 EXT1 RHOBTB3 CFD MRPS6 MGST3 CYBA HSP90B1 PRDX5 PEBP1 ATF4 SRP14 B2M OLFML3 PRRC2A PDLIM1 IGFBP5 PHLDA3 COL4A2 NIBAN2 VAMP5 MRPL43 NUCLEOLIN H1-2 ACKR3 SRSF3 TNS1 GREM2 DDX17 VCL TPP1 TPD52L2 CD276 PAPSS2 TNNT3 FXYD3 ATG101 GSTM3 RPS12 GGH GDF15 CAST TPRKB AKAP12 NUMA1 SERPINE1 AKAP19 CKS2 TOMM7 SELENOF ARCN1 CTSC IFITM2 DNAJC15 FTL COPZ2 FAM177A1 TMEM106C PI16 SEMA7A TIMM13 PKIG MYOF MKKS SLIT3 MPC2 GPATCH4 FGF7 GRHPR RRM1 H4C3 DDAH2 PLK1 CCDC167 FSTL3 ELL2 NDUFA7 EPDR1 ELOF1 PPP1R15A LIMS1 HSPB7 PSMD14 PDCD5 LSM6 PGF SMIM7 NT5E ACLY SNX6 FDFT1 NOTCH3 SDC4 NREP SEPTIN9 ATP6V1E1 LUM KANK2 IFI30 CTDNEP1 MRPS33 CBX6 GFUS ATP5F1D DAD1 ACAN UBXN4 MTDH RNF181 PKN1 PSME4 ARHGAP22 TADA3 TMEM147 CCM2 SPARC SF3B5 MRPL37 BTBD6 COX7A2L MRPL32 UQCC3 AP2M1 DEK KRT7 GEM PSMB6 ATOH8 TAPBP CHCHD5 SARNP PTP4A2 PHF19 MFAP5 F3 CSNK2B CD36 POLR1D SIRT2 CD59 IMP4 SERPINB2 FBXO32 RAB2A FBLN2 CTSZ SMIM30 GTF2A2 HLA-B NPDC1 NRG1 MGST1 PHC2 NDUFA8 BCAT1 ADISSP CBLB UBXN6 PODN LAMC1 RPL26L1 ARL6IP5 SFRP4 BAALC CD44 CARS2 BCAR1 NDUFS8 NUDT5 PRKAR1A CREB3L1 NUBP2 NT5C MYH9 SFRP2 TFPI2 GLMP ACTR3 CYP1B1 TCEA1 RPN1 RPL13 HLA-A SEPTIN11 UBE2L6 YWHAE CTTN PEPD SH3GL1 ATP1B3 BRMS1 FHL2 PSMD13 PFKP NAA38 KLF6 GAL UGDH SULF1 PLPP3 HYPK IER3IP1 TOMM34 ANTXR2 METRNL DSEL POLR2E COL6A2 GYG1 CMC2 NTAN1 CALD1 PPP1CB MBOAT2 SSR3 PRRX2 STK17A COL6A3 FLYWCH2 PAM HMGB2 SPC24 AGTRAP DSTN PRRX1 SPATS2L POLR1H CYBRD1 HAS2 LYPD1 SMYD3 JDP2 EMP1 STARD7 ADIRF KLF16 ALCAM CDC25B ATF5 CBR3 EFHD2 COTL1 MRPL18 MRPL57 ZNF281 SLC39A3 SNX17 CFAP97 ARL3 TWIST2 INAFM1 DDX49 MICAL2
